Paper: PMC2642648
Gene lists read by software from the paper's tables and supplementary files (Rummagene). Names were converted to human gene symbols, whatever the organism studied; row order is not kept.

Column: v1.xml-Table_3-Gene_symbol
Genes (20): RARB MLH1 TES SYK CDKN2B TP73 CABIN1 ERBB2 CDH1 HIC1 BRCA1 DAPK1 BIRC5 PRDM2 CDKN2A GSTP1 APC ESR1 RASSF1 CDH13

Column: v1.xml-Table_4-Gene
Genes (12): RASSF1 SYK RARB CDH13 BRCA1 CDKN2B CDH1 CABIN1 APC HIC1 DAPK1 ERBB2

Column: v1.xml-Table_5-Gene; v1.xml-Table_6-Gene
Genes (11): DAPK1 BRCA1 CABIN1 HIC1 RARB ERBB2 CDH13 CDKN2B CDH1 APC RASSF1
